Gene lists read by software from the paper's tables and supplementary files (Rummagene). Names were converted to human gene symbols, whatever the organism studied; row order is not kept.

Genes (210): GCNT4, CTSL, CORO1C, OSBPL3, CKS2, SEMA7A, LIPT1, BBS2, FHIT, GCSAM, IRF4, GRAP2, PRF1, EPHX2, BMERB1, CDC14A, SERPINB6, SAMD3, C1orf162, VDR, SCML4, XCL1, GCNA, RDH10, IL10, BIRC5, SMOX, BTN3A3, NR4A2, PHLDA1, SH2D4A, IL21, ZBED2, IFNGR2, FOSL1, TNFRSF8, RIPOR1, SPINT2, DUSP5, EPOP, GFOD1, CD72, SLC7A5, SPAG1, IFIT2, TNFRSF9, CAMK2G, CDC6, LDLRAP1, IRF8, ODC1, NFIL3, SGPP2, GEM, GRAMD4, DHRS3, PLS3, SLC16A1, SHC4, VNN2, GNG4, CD86, TNIP3, NFKBID, SPHK1, DUSP4, GIMAP8, CDCA5, RIPOR2, SELENOM, CCL4L2, NAMPT, TK1, KIAA1217, PLAT, TXNIP, RNF144A, HLTF, PWWP2B, SMIM14, TNFRSF4, C9orf72, TBC1D31, ITGA6, NDFIP2, CCL3, PUS7, VSIR, TSPAN5, EPHA4, TNFSF13B, PDCD4, SLC35E4, IFNG, MAL, SLC40A1, SNX8, GADD45A, TRIP13, CTLA4, TCEAL1, RRM2, NR4A1, ZBTB18, CISH, TBC1D2, STMN3, TIMD4, SDC4, GZMB, GALR2, FLT1, TCF7, EEIG1, NOL4L, NAB2, VIPR1, RAB27A, CMTM8, ICOS, ZBTB32, FABP5, LSR, F2RL1, ZNF563, RETREG1, F5, SIAH2, SLC31A1, GOLIM4, SCML1, LAG3, ATAD3A, CCR1, STEAP1, GCNT1, CENPA, BEX3, POLB, NR4A3, IL16, BCL11B, DLGAP5, GIMAP1, UCK2, MZB1, CD38, NSG1, IL7R, SORL1, BSPRY, GIMAP7, LPAR6, EGR2, KIF2C, NME4, UBE2C, PTMS, POU2AF1, CCL4, TOP2A, CD70, PHEX, LY9, GALNT2, SKA1, KCNK5, S1PR1, ITGA5, THRA, GK, NOG, TFRC, EGR1, NIPA1, MTFR2, CDKN3, PDGFA, TRIB1, IL22, ZCWPW1, RAB38, CNN3, TMEM121, GAN, APBA2, ACTN1, MAP3K8, CCNA2, CCR7, IFI27, PLAC8, SYNJ2BP, HDC, SLC27A2, HPCAL4, PDCD1, WARS1, NUAK2, SESN3, EGLN3, TPX2, CD109, YBX3, APOBEC2, CCR4, LEF1, HAVCR2, SERPINE2, CTTN
Column: NIHMS1547521-supplement-2.xlsx-Sheet1-Supplementary_Table_1_Top_250_DE_genes_in_DENV-specific_DP_cells_by_comparison_with_DN_cells_Related_to_Figure_2B
Caption: When the top 250 DE genes in DENV-specific DP cells (**Table S1**)

Paper: PMC6942518
